Gene lists read by software from the paper's tables and supplementary files (Rummagene). Names were converted to human gene symbols, whatever the organism studied; row order is not kept.

Genes (165): SOHLH2, CSF2RB, GRB2, MYD88, TP53, NFKBIA, MAGT1, PTEN, RPS6KA3, PIK3R1, CD79B, AZIN1, CARD11, CNGA4, APOB, H1-2, EIF4A2, PDCD1, ERBB2, APC, ITPR3, BLM, H1-4, TBL1XR1, HLA-A, WDFY3, DGKB, CD70, PRDM1, ID3, CD80, CHD8, TAP1, NFKBIE, MUC6, KDR, CXCR4, UBE2A, STAT5B, AHCTF1, CD58, PTPN1, ROS1, MAPK1, RNF43, ETS1, RFX7, KRAS, IKBKB, MEF2B, P2RY8, ERBB3, TOX, HRAS, AXIN1, DDX3X, DNMT1, CD79A, DNAH12, CDKN2A, EYA4, RP1L1, BIRC6, CD36, ITPKB, IL6ST, TET2, TGFBR2, RHOA, RB1, CTSS, NOTCH1, BAP1, HLA-B, BNC2, FAT1, ABCA10, STAT3, KMT2D, CASP8, CDH22, CREB3L3, SMAD2, SMAD4, EP300, KEAP1, TENT5D, TUT4, PIK3C2B, CD274, GNAI2, GRM7, ARID1A, TNIP1, PRUNE2, XPO1, JAK1, NFE2L2, EZH2, SETD5, SMARCA4, B2M, NUP214, PIM1, CREBBP, GPATCH4, PCBP1, KIAA1671, TAP2, AKAP6, TSC1, FBXW7, COL6A3, PIK3CA, IGLL5, TNFAIP3, ARID2, FBXO11, TNFSF9, RASA1, CDH1, TNFRSF14, KMT2C, FOXO1, AJUBA, BCOR, RBM38, PRKCD, MACF1, GNA13, TRAF3, MAP2K1, BCL6, CDC50A, ACVR2A, NLRC5, SETDB1, ALB, AGO4, USP7, BCL7A, NCOR1, SIN3A, PTPRC, PLB1, CTNNB1, PDCD1LG2, BCL2, CCND3, LZTR1, NSD1, CIITA, NRAS, SHKBP1, BRAF, MYC, TFAP4, NOTCH2, EEF1A1, CUL3, IRF4, ACTB, TCF3, STAT6, SOCS1
Column: 41467_2025_60836_MOESM4_ESM.xlsx-Supplementary_Data_4-Gene

Genes (6): CDKN2A, TP53, STAT3, DDX3X, TNFAIP3, EIF4A1
Column: 41467_2025_60836_MOESM4_ESM.xlsx-Supplementary_Data_14-Gene; 41467_2025_60836_MOESM4_ESM.xlsx-Supplementary_Data_16-Gene_nonsynoymous; 41467_2025_60836_MOESM6_ESM.xlsx-Fig_4-Gene; 41467_2025_60836_MOESM6_ESM.xlsx-Fig_S14-Gene; 41467_2025_60836_MOESM6_ESM.xlsx-Fig_S15-Gene

Paper: PMC12219571
